Paper: PMC4403042
Source: Rummagene, which extracts columns of genes from supplementary tables. Genes are given as human symbols even where the study used another organism, and not in the table's order.

Column: emmm0007-0394-sd1.xlsx-Sheet1-Fig_2D_left
Caption: Supplementary Table S1
Genes (41): NLGN1 FGF18 UBE2E1 JPH1 PLCXD3 MYL2 EMILIN2 MASP1 FZD1 SORBS2 TMEM71 PKP2 A4GALT MYCN KCNJ8 FHL2 PDGFD TF HAND1 S100A4 COBLL1 IRX4 SLC1A3 DLC1 PYGL FHOD3 PNCK PYROXD2 MYH7 LRRC49 SLC1A4 PCDH20 GUCY1A1 TSPAN32 NAV1 TNFRSF19 ABLIM1 ART3 AP1S2 HEY2 PRDM16

Column: emmm0007-0394-sd1.xlsx-Sheet1-Fig_2D_right
Caption: Supplementary Table S1
Genes (13): SH3GL3 SORCS1 AHNAK2 KRT19 CORIN ART3 TGFBR2 CITED2 MTUS1 COL2A1 SPOCK2 BMPER LRRN3

Column: emmm0007-0394-sd1.xlsx-Sheet1-Fig_2E_left
Caption: Supplementary Table S1
Genes (20): DLK1 MXRA5 STC2 THBS4 CCL21 LIMCH1 ACTA1 COBL ACTG2 RASD1 GPM6B COX7A1 EGR2 A2M PMP22 FABP5 LMO2 PENK APLNR NIBAN1

Column: emmm0007-0394-sd1.xlsx-Sheet1-Fig_2E_right
Caption: Supplementary Table S1
Genes (88): SPARCL1 ACTG2 ALDH1A2 ANGPT1 MGP RAB33A COLQ FBLN2 SFRP1 VSNL1 PRDX1 SLN RGS4 MYBPHL MBP DUSP1 FEZ1 FOSB GADD45B NPPA ID1 CCN2 NHERF1 ALDH1A1 NSG1 COL1A2 PTGS2 APCDD1L TUBB2B MYLK DHRS9 NOMO2 CTXN1 PKDCC C1orf105 BTG2 RHOU TMEM141 JUN ZNF385B KCNJ3 GEM COLEC11 VASH1 MYOM2 NUPR1 PITX2 MYL7 SFRP5 FOXC1 CWC27 GPX3 COL1A1 EFEMP1 PRKAG2 BCHE ADAMTS8 KCNA5 NR2F1 SSPN PDLIM3 OSR1 GFOD1 DGKI SPOCK1 STMN2 ELAPOR2 ISL1 JAG1 KCNT2 ACTA2 ZFP36 HSPB8 ATF3 PLCG2 CXCL12 PIM1 NR2F2 ID3 SMOC1 PDGFRA FOS SHD SULF2 SULF1 CFH FBXO32 CFI

Column: emmm0007-0394-sd1.xlsx-Sheet1-UP_in_CT
Caption: Supplementary Table S1
Genes (108): FGF18 CITED2 PRDM16 PTPRD HAND1 STXBP6 SLC30A3 FZD1 PYROXD2 COBLL1 S100A4 ODAM PEG10 GADL1 LRRC49 IRX4 ERBB3 UBE2E2 MLIP CTSC TSPAN32 CAV1 PACRG AHNAK2 EMILIN2 ALB FZD8 ENTREP1 FRZB PCDH20 UBE2E1 GRB14 MTUS1 TSPAN5 TSHZ2 KCTD12 A4GALT ADGRG2 TRIM9 CYP27A1 BMPER AHNAK PLCXD3 NUP62CL NPNT CKM LAMA4 TMEM163 CHN1 COL2A1 SLC1A3 MASP1 IFIT1 TNFRSF19 BTAF1 VCAN PTPRE NET1 PANX2 GUCY1A1 CORIN SORBS2 PNCK TF KRT19 TMEM71 MYCN SGCE TLE4 SPOCK2 PDGFD RALYL JPH1 MTUS2 MOXD1 VCAM1 KEL RHOQ PYGL CACHD1 HEY2 MYH7 RSPO3 ADAMTS19 AP1S2 LRATD2 SH3GL3 PLXDC2 MMP23B COL22A1 ABLIM1 LAMB1 ART3 FHL2 NLGN1 MYL2 PKP2 NAV1 FGF9 SORCS1 FHOD3 TGFBR2 DLC1 ALAS2 KCNJ8 ACTN3 SLC1A4 LRRN3

Column: emmm0007-0394-sd1.xlsx-Sheet1-UP_in_RA
Caption: Supplementary Table S1
Genes (235): SHOX2 TMEM141 OSR1 A2M COX7A1 GFOD1 DENND2A FBXO32 TUBB2B CPE ANXA1 SFRP1 VSNL1 TOX2 ACTG2 SLIT2 PLAT JUN PRRX2 BCAR3 PDGFRA LSAMP GLIPR2 WFDC1 FEZ1 LGI2 SULF1 RAB3C GADD45B COL6A3 LGALS1 COL1A1 CFH COL1A2 COLEC11 NFKBIZ TMSB4X ADGRA2 ITPKB FABP5 NELL1 MBP PRKAG2 EGR2 CD83 COL8A1 GPX3 KCNQ2 SBK1 MXRA5 BGN SNAI2 NPPA COLQ EFEMP1 MYLK SLN MYH11 SERPINE2 DCN C6 ACTA2 SHD PRSS23 COBL MYL7 SERPINF1 IER2 GPR37 LIMCH1 TM4SF1 SPINK1 NIBAN1 ID3 RPS6KA2 PRSS8 ISL1 MAP1B CRISPLD2 ADAMTS8 KCNT2 KCNA5 PIM1 ZNF385B ALDH1A2 RAB33A BHLHE40 TSPAN18 EGFR FBLN2 FZD7 DUSP6 VASH1 TAC1 NR2F1 C7 ELAPOR2 GEM PTGDS SMOC1 IGFBP4 FMOD HSPB8 NHERF1 SMOC2 CWC27 RASL11B CSRNP1 REN KCNJ3 CXCL12 CCL21 RASD1 PDIA5 TSPAN8 NOMO2 PDLIM3 CFI PTGS2 SHISA2 GUCA1A CADPS2 COL6A1 RHOU PKDCC CCN1 ACTG1 CCL2 GPM6B BTG2 CTXN1 LMO2 APLNR CNTFR F10 NUPR1 RAB9B HTRA1 SSPN SPARC ALDOC TPST2 ME3 STC2 SRPX PSRC1 CTSB HEYL GMDS BST2 ALDH1A1 LRRC17 PTN ATF3 DUSP1 PXDN MGP PHLDA1 MYOM2 DACH2 ID1 FOSB ACTB DGKI PCDH18 GPC3 COL3A1 F2R SPARCL1 CXCR4 RHOJ ANGPTL2 PLCG2 RGS4 CHRDL2 HPS3 BCHE FOS SAMD11 PODN EMILIN1 AQP10 NLGN4X C11orf87 CCN2 TGFBI THBS4 RBP1 CRABP2 PENK FBLN1 BMP4 SGK1 NR2F2 ACTA1 DLK1 EFNB2 S1PR3 GAD1 JAG1 NSG1 ZNF503 RFTN1 PITX2 FOXC1 IER3 ADCY5 COL6A2 FAM174B KCNG1 THBS1 VIP MGARP C1orf105 SPOCK1 DAP RPS6KA5 STMN2 ANGPT1 PRUNE2 AFP RERG ZFP36 GBP2 MYBPHL SLC24A3 SFRP5 CD24 DHRS9 APCDD1L PMP22 SULF2 PDGFRB PRR16 PRDX1

Column: emmm0007-0394-sd1.xlsx-Sheet1-UP_in_hFH-Ventricles
Caption: Supplementary Table S1
Genes (610): CSE1L UQCRH CCNB1IP1 MRPS18B PLN ITPR3 DNAJB9 CCNG1 PTAR1 MYL2 GSTP1 SH3RF2 NIPSNAP2 SF3A2 MYCN EBF3 SMYD2 VWF C5orf46 MAOB C1orf115 LBH HSDL2 MGST3 PBK LANCL1 UQCRC1 COX7A1 ERI3 POLR2H XPO4 POC1A CDCA7 ROR1 CETP PDZD2 TOMM40 PKP2 ALDH6A1 TMEM126B TXNDC9 TNNI3 FZD1 MRPS12 NMRK2 PRDX3 ARG2 PMP22 DTNA POLE2 CKS1B FHOD3 RPL3L RPL7 EFNB3 MTERF3 ACTR10 MTHFD2 BCL11A SGPP2 MXRA7 SIVA1 PKIA HEY2 DUSP28 ZNF581 METAP1 CLCNKA NDUFB5 POMGNT1 LIMCH1 ECI2 ESAM MYL3 SRI UBE2N LIN9 THY1 DMAC1 ANKRD9 CARHSP1 RRAD SLC5A1 SLC38A2 CD300LG ECT2 TGFB1I1 CENPN FBXW7 STMN1 TMC6 ADAM15 DDX39A HOPX PENK TYK2 STC2 TMEM116 SDHAF3 COL15A1 IGFBP7 CNOT11 LGALS3 MT3 ZNF280D PMPCB CD248 SFXN4 CYB5R1 GSTM1 PCBD1 TSPAN6 ART3 SLC2A1 PTPRR ITM2A STOM FABP4 PPA2 MTSS1 ARPP19 MRPL45 CNRIP1 MRPL13 PPP1R1C FABP3 PLCXD3 CYC1 GPM6B BUB3 ISOC1 MOCS1 RAB3IP ADAMTS9 HACL2 CLIC4 TF PDK4 SLC25A46 CENPM TFRC CD34 RPS14 DBI CFL1 CCT7 NECAB3 PPP2R5C NICN1 ACTA1 VPS8 CWF19L1 CA4 MCM4 SPP1 CHN2 GAPDH ALG8 CCNA1 XIRP1 RPL34 RPL9 CLEC14A NETO2 NEK2 ARHGEF2 HSPB6 WDR12 GYPC GOLIM4 COMTD1 ELMOD2 CYFIP2 DCTPP1 LMO2 ATP1B3 CD320 CHST15 IL32 FXYD1 H2AZ1 TUBA3D NDUFS8 MIS12 CRYZ SLC25A3 AK2 FAM162B ETS1 BMP7 PIGU MPDU1 TRNP1 QPCT PGAM1 CACNB2 TK1 IPO11 PDE5A PRRX1 SDHA ACTR6 SACK1D RPL13 UBR4 CALCRL VWC2 ARAP3 ABLIM1 TMCO1 FAM107B GPIHBP1 MAPKAPK3 RGS5 CCDC85A NUP37 KCNJ8 DACH1 NDUFS3 C14orf180 GMNN SLC16A3 PHLDB2 BBS9 GHITM A2M CDC42EP5 DPY19L4 MPC1 S100A6 ANKRD46 LRRC49 AHCY PHB2 COBL SORBS2 TCAIM CD36 ATP5F1D APLNR TMX1 PYGL SLC44A1 TMSB15A LXN TMX2 PRKRA CPT1B SLC2A8 RWDD1 NLGN1 TKTL1 C1orf74 STK26 ICAM2 PTPA EEF1A2 MRPL15 ATPAF1 PHYH LSMEM2 COMMD4 BCL6B KANK4 JAM2 PERP COQ3 ZBED5 DLK1 EPDR1 NDUFS4 LCLAT1 TM2D1 COX6A2 JPH1 SHMT2 CDH13 LPL RNF115 CDIN1 RPLP1 FAM124B PLCL2 CTNNB1 DGCR6 PDCD10 CLEC2D PYGB TMEM120A HAT1 MYH7 COA1 PRADC1 SC5D ARL6IP1 CYGB MYO1B SMIM43 SLC39A14 TMEM88 KHDRBS3 SPMIP6 RSL24D1 COQ10A KCNJ2 RGCC DGCR6L HYAL2 DUSP5 EMILIN2 LDAF1 AP1S2 TMEM71 GSTM2 CAV3 ACTG2 KNTC1 DMKN TMEM47 NDUFAB1 PPP1R16A CD58 HES4 GTF3A GJA3 VKORC1 RPL10A GPNMB NDRG2 ZNF358 TNFRSF19 TMEM97 PCDH12 FHL2 GASK1B DECR1 RBP7 SRSF7 OSBPL8 RETREG1 MRPL50 CENPW SLC1A4 SPRY2 CCDC34 LRP3 PODXL PCDH17 TNNT3 FRMD5 HSPA12B NARS1 ATP5MC1 PSENEN MRRF ERAL1 COQ2 AMD1 PCDH20 FIBP MLLT11 MB21D2 GPD1L NDUFA9 EMP3 C1orf54 ADSL NDUFS7 ACAA2 IRX3 MTX2 AHSP DSTN MPC2 CLIC1 TMEM14C CCNB2 NREP BNIP3 CYYR1 HIGD1A RPS28 SNX6 PPP2R3C CXADR ADHFE1 CCNA2 THBS4 MCUR1 RRAGD TMEM14B NTS UBE2T RPLP0 RPL39L TNNI3K CSPG4 CLDN5 A4GALT PRND TIMM10 MRPL12 MAD2L1BP SUCLA2 MRPL47 HADH POLR1D ASB10 SDHD ACE2 SELENOW KIDINS220 DPYSL4 SUPT3H PAFAH1B3 SUMO2 SGCA BTBD3 COXFA4L2 CCL21 RPS4X RHOG TRIL RRAS SLC27A6 NNAT SLC1A3 ARL9 CPVL CNIH4 PHACTR1 ECHDC3 CKAP2 NDRG4 SRP14 SLC38A1 MRPL42 NNT KITLG XDH LYPD1 TFF3 RHOC DLC1 HEPH ARHGEF3 CNIH1 BIRC5 PYGM ZNF622 CKMT2 HECW2 CTNS IFI27L2 GIMAP4 PFKP CPNE3 CDKN1A BRK1 HDDC2 SPRED1 IRX4 MRPS23 TRIM2 CISD1 SAYSD1 CKS2 PYROXD2 TIMM17B EMG1 MTMR4 MRPL36 FAM162A GATD3 BORCS7 HILPDA PDGFD YIF1B GJA1 NIBAN1 COX4I2 MASP1 TM4SF18 PCDH7 IRX5 PLIN2 CSRP2 BRINP3 AIMP2 PRXL2C LARGE1 AP5M1 MFGE8 SRP9 SERPINI1 TSPO TUBA1C F3 PRDM8 OAF TNFRSF4 MXRA5 GUCY1A1 GAS7 ATP6V0B SEC14L5 PSMB10 MSRB1 BLVRB YWHAE PNCK FASTK DCXR OXA1L TSPAN32 RPL21 SMYD1 OIP5 RNF175 HAPLN1 HAND1 PPP1R14A SOX18 COBLL1 EIF3M SLBP NSMCE4A PCNA TBX2 PLEKHA1 POLE4 RYR2 LRPPRC DIPK1B PTTG1 MDK APOA1 ACVRL1 PPP6R2 RABGGTB LYRM1 PPP2R5A SNRPB CCND1 MMADHC CAVIN3 FASTKD1 DIPK1C S100A4 NAV1 C1QTNF1 CENPA ZNF627 FAM89B COX5A TMEM190 DNLZ COX6A1 UQCRFS1 MRPL37 GABRB1 NT5DC2 MIF TCF4 CDK4 AGL UBE2E1 LEFTY2 KLHL13 EOLA1 GPN1 ALCAM RND3 PLEKHA2 TLE2 SYMPK RAD51AP1 CDS1 DBNDD2 RAD21 TUBA1A TSKU FABP5 SPC24 SGIP1 PRDM16 RASD1 GPR22 GMFB TMEM203 UPP1 BPHL NOX4 EGR2 RASD2 LY6H FGF18 FXYD6 P2RX1 FAM43A ADCY4 FITM1 CAVIN4 PGRMC2 TIMM8A APOD UBL7 RAMP1 CAB39L SDHB

Column: emmm0007-0394-sd1.xlsx-Sheet1-UP_in_hFH-Atria
Caption: Supplementary Table S1
Genes (437): SULF1 RNF8 CLIP4 NES CWC27 CFH PLCG2 MAGED1 MTHFR PPP3CA LRRFIP2 NEO1 ATP6V1G2 NPPA KCNA5 PCMTD2 B2M ENG PGM5 SMCO4 SULF2 CGN SST SMAD7 TNC UPF2 PDGFRA DSG2 TNS3 BRD10 SMS APLP2 TNFSF4 TNK2 CTHRC1 INMT TJP1 SYT11 F5 BMX RABGAP1L STAT4 PTH1R PIGP SCG5 KRT19 GNAO1 HOXB2 TMEM263 TIPARP SYNPO2L NSG1 CLDN15 FAM216B TSTD1 ALDH1A2 FBXO32 IDI1 PRDX1 DUOXA2 BTG2 FREM1 GET1 GOLM2 BTG1 DACT1 TSPAN7 LHPP UPB1 HSPB8 CLDN18 HHATL EIF1B CPA4 TPR C5orf24 FILIP1L PIM1 ME1 TMEM108 SOSTDC1 SEC11C ADORA1 DUSP1 HOXB6 SH3GL3 SCD ID3 HAMP PLEKHA6 RPS24 MYRF TRIM55 RELN DSC2 COL4A6 ALDH1A1 PPP2R2B CYP26B1 NUDT7 JUND CALU CTXN1 SMAD6 ISL1 NHERF1 INA GPC4 ALPK2 COL1A1 TGFBR2 TCEAL9 UFM1 CITED2 SLITRK3 TCEAL4 EFEMP1 CORIN ANGEL1 DAPK2 DHRS7C EGR1 RAP1GAP PAM ACTG2 KCNJ3 SH3KBP1 WASHC2C MME ZDHHC11 CLINT1 HNRNPM MB ST6GALNAC3 CHRNA3 MACF1 TMTC1 RPAP3 ZNF91 ITM2C PPP1R1A STEAP2 SFRP1 PDE4D DAPK1 MYOM2 MYBPHL ALCAM DNER ATF3 TNNT2 DHRS9 PDE8B KLK11 PLOD2 TECRL DKK3 NPPB NR2F1 GADD45B FAM168B SLC22A17 PNISR ITLN1 TAGLN ELN RTN1 COLEC11 MYH6 ZEB2 RASSF5 SLC8A3 RAB33A TMEM176A SLC9D1 NOMO2 SMOC1 MACROH2A1 GEM SPIDR CA12 PARM1 SFRP5 RERE SPINT2 AUTS2 BASP1 SLC45A2 HTR4 APCDD1L DAZAP2 IL33 GPX3 CREB3L2 MEDAG TGM1 FBLN2 BNC1 PLLP ID2 CXCL12 PDLIM3 SMARCD3 SEC31A TMEM141 GNA11 LRRN4 GATB GABRB3 GNB5 PRNP TUBB2B RYK STAT3 TMT1B NOMO1 BEX4 ZNF521 SLN ADGRG6 ADM ANXA8 PRSS35 CPXM2 MYOT BRINP3 PXDNL RBL2 TMEM100 MTPN HES6 BMPER GADD45G SLCO2A1 PCOLCE2 F13A1 PITX2 CFI CSHL1 PPA2 SOX15 EYA2 PHOX2B LAMB2 SGCD CALD1 RAB11FIP1 SPATS2L FEZ1 DYRK2 COL4A5 SRP54 PLEKHA7 ICA1 MBTPS1 AIF1L RHOU MAPK4 COL1A2 VASH1 PLCB1 SYT4 PTGS2 DSP MATN2 PRG4 DDR1 PTGFRN CAMK1D NTM LRRN2 RDH10 CEMIP BCHE TBC1D7 LRRN3 MBP P4HA2 MT1X TSC22D1 BEX2 ARL5A ULK4 ELAPOR2 CDH10 ZFP36 PABPN1 SFRP4 KIF5C NUCLEOLIN CAPN3 IK SLF2 FRAS1 CDK14 FST PTGS1 SNX25 GFOD1 SMG7 KCTD20 GLS MYLK SMTNL2 CACNA2D2 POSTN ROR2 SLIT3 KCNN2 C1QTNF3 PTPRF TRIP6 CHPT1 EPHA4 CEP83 JUN COL9A1 CEBPB ASH2L RYR3 GAS1 ATP2A2 SPOCK2 MAB21L2 ART3 HMCES DYRK4 EXT1 NFIA HAND2 SLC5A12 C1orf105 COLQ CYP4X1 ADAMTS8 LEPR ADAMTS1 ADAM10 H2AC18 AKR1C3 MGP TCEAL3 MRAP2 KCNT2 MMP15 GNB3 CAVIN2 VAMP2 PKDCC CCN2 TNFRSF21 MAP4 MSLN PRPH NRTN ARPC3 ARHGAP24 FNDC1 INPP1 PRKAG2 GPT2 ANK2 SCG2 IGSF9 TNMD OGN PDGFC PTGIS OSR1 PLPP7 SSPN NPR3 RSPO1 LDB3 SHD FOS CDH11 ANGPT1 MCEMP1 VSTM2L TAX1BP1 SPOCK1 NMNAT2 THBS3 JAG1 BECN1 RGS4 C1QC ACTA2 FAT1 SAT1 AFF3 KBTBD8 GPR183 GATM DDIT4L LRBA TENT5C PATL2 TTN COLEC12 ID1 ZNF385B DYNLT1 STMN2 UCHL1 GJA5 IL6 CFB COL2A1 AHNAK2 DGKI KDELR2 PLTP SPARCL1 MPP3 NR2F2 HEG1 SORCS1 FOXC1 MTUS1 NIN MYL7 IGFBP5 CEMIP2 FOSB MYH3 ADGRL2 UBL3 EWSR1 KCMF1 KRT8 NUPR1 TAC3 VSNL1 ARMH4 FDFT1
